Paper: PMC5582276
Source: Rummagene, which extracts columns of genes from supplementary tables. Genes are given as human symbols even where the study used another organism, and not in the table's order.

Column: ajas-30-9-1215.nxml--Gene_name
Caption: the significantly enriched pathways from peak and late stages of ovary. As shown in **Table 8**  Comparison of the Illumina sequencing expression data and qRT-PCR result for five selected genesFold change1)ACSL3PPP1R3AMTMR7FSHβSMURF2
Genes (20): ACSL3, ATP5F1A, BMP15, CDR2L, CYP7A1, DHFR, EMC3, FOXO1, GLRB, GPR20, HOXA3, NRAP, PIGV, RPL37A, SLBP, SLC29A3, THAP11, TMEM50B, TRAP1, ZCCHC24
